Paper: PMC5312296
Source: Rummagene, which extracts columns of genes from supplementary tables. Genes are given as human symbols even where the study used another organism, and not in the table's order.

Column: oncotarget-07-59070.nxml--Symbol
Caption: specimens and examined gene expression profiles in the GEO database (accession numbers: GSE36985 and GSE225**4**)  Putative target genes of miR-101 and upregulated genes in RCC clinical specimensUHRF1PPFIA4HAPLN1SOX11LPPR5FN1TMCC1FAM78AEZH2CDK18DDIT4PAG1TRIM9ANGPTL2KCNN3SH2B3GPR85MEX3BCHST11GJA1TCF4PROK2RASD2GRAMD4CDH5METFLI1TGFAETS1BCL11BATP2B2KIF11CCDC85AADCY5ZC3H12AASAP1FBN1ZCCHC2RUNX1ZNF469TTYH3MGRN1ITPRIPL2
Genes (43): ETS1, GJA1, CHST11, SH2B3, GRAMD4, ADCY5, FBN1, MET, ATP2B2, PLPPR5, TTYH3, PAG1, PPFIA4, TMCC1, TRIM9, DDIT4, ASAP1, EZH2, CCDC85A, MGRN1, FN1, KCNN3, SOX11, UHRF1, ZNF469, HAPLN1, TCF4, ITPRIPL2, RUNX1, FAM78A, GPR85, BCL11B, TGFA, KIF11, ZCCHC2, ANGPTL2, MEX3B, CDH5, CDK18, FLI1, PROK2, RASD2, ZC3H12A
